Paper: PMC12118864 (part 2 of 10)
Source: Rummagene, which extracts columns of genes from supplementary tables. Genes are given as human symbols even where the study used another organism, and not in the table's order.

Column: pone.0314125.s001.xlsx-R_officinalis-γ-Muurolene; pone.0314125.s001.xlsx-S_officinalis-γ-Muurolene; pone.0314125.s001.xlsx-T_vulgaris-γ-Muurolene; pone.0314125.s001.xlsx-T_vulgaris-γ-amorphene; pone.0314125.s001.xlsx-Z_officinale-γ-Muurolene; and 3 more
Genes (99): TOP2A, PTGER1, NR1I3, NR1H2, FDFT1, PTGS1, ADORA2A, SIGMAR1, PTPN11, RBP4, PRKCH, PDE4D, ESR1, RARA, HSD11B1, PPARG, MAOB, HMGCR, MAPK3, CYP19A1, SRD5A2, HIF1A, BACE1, LSS, FABP1, SLC6A3, CNR1, RORA, HTR2A, PTPN1, TRPA1, PTGES, POLB, ALOX5, FABP3, PTPN2, TRPV1, NR1I2, CTSD, PPARD, CXCR3, PREP, NR1H3, RORC, AR, PGR, ACHE, SERPINA6, CES1, UGT2B7, CES2, TERT, NPC1L1, CYP2C19, PTPRF, CHRM2, SRD5A1, FABP5, GLI2, ESR2, FAAH, NOS2, ACP1, CD81, SHBG, MGLL, CDC25A, PPARA, AKR1B10, CYP51A1, PLA2G1B, RXRG, CCR5, VDR, HSD11B2, CYP17A1, PTPN6, NR3C2, TOP1, SLC6A2, RARB, HSD17B3, BCHE, RARG, FABP4, CNR2, TNF, SQLE, GLI1, DHCR7, NR3C1, ADORA1, RXRA, G6PD, SLC6A4, SCD, CDC25B, ADORA3, SREBF2

Column: pone.0314125.s001.xlsx-R_officinalis-Nerol; pone.0314125.s001.xlsx-T_vulgaris-Nerol; pone.0314125.s001.xlsx-Z_officinale-Nerol
Genes (98): PDE2A, PRKCB, TNK2, GSK3B, NR1H3, OPRL1, ADORA2A, BACE1, MDM2, NR3C1, LIPE, AVPR1A, PGGT1B, PTPN1, CSF1R, PRKDC, ABCC9, C5AR1, SLC6A9, GCGR, TYK2, HRH3, KCNA5, PRKCQ, CHRM4, CDC25A, TRPV1, CYP3A4, RASGRP1, NPY2R, KCNA3, IDO1, MAPK14, GLUL, CCR9, TTL, LYPLA1, NOS1, ADORA1, CYP2C9, OXTR, PRKCH, KIT, PTPN22, PRKCE, HSD17B3, ABHD6, PRKCG, CASR, PSEN2, JAK1, TRPA1, PRKCA, HIF1A, CYP11B2, SLC10A2, F2R, GCK, FDFT1, ICMT, P2RX7, CCR1, BRS3, NPY5R, LRRK2, SIGMAR1, JAK2, LYPLA2, CYP11B1, GRM2, KDR, SQLE, PGR, ADORA3, GRM5, PYGL, PRKCD, HSD17B2, EPHX2, SLC6A3, CHRM3, KCNH2, CHRM1, EIF2AK1, SCN9A, PABPC1, AKR1C3, PTGS2, IGF1R, GABBR2, JAK3, IL6ST, PRCP, CHRM5, PER2, MAPK8, PDE10A, NR1H2

Column: pone.0314125.s001.xlsx-R_officinalis-α-Cadinol
Genes (99): SPHK1, DHCR7, ESR2, ACP1, ABHD6, PTPRF, FABP3, CDK8, FAAH, CCR1, C5AR1, SERPINA6, ESR1, PTGER1, SLC18A3, PTPN2, JAK1, NR1H3, PDE4D, CYP19A1, IDO1, PER2, SLC10A2, JAK2, PLA2G1B, NR1H2, IL6ST, CDC25B, KCNH2, JAK3, PTGS1, HMGCR, FNTA, FABP5, PPARD, PTGS2, CHRM2, SRD5A2, RORA, SPHK2, PTPN1, NPC1L1, UGT2B7, TOP1, OXTR, LTB4R, CD81, PRKDC, HSD11B2, SQLE, TRPM8, CYP2C19, CES2, PTGER2, POLB, GRM5, HIF1A, SCD, NOS2, SREBF2, FABP1, PTPN11, GLRA1, FABP4, PRKCD, AKR1B10, LSS, PABPC1, RORC, PTPN6, AR, G6PD, CYP51A1, HSD11B1, NPY5R, PTGES, NR3C2, TBXAS1, PREP, TOP2A, TERT, SHBG, BCHE, EIF2AK1, FFAR1, CYP17A1, SLC6A2, SLC6A3, NR1I3, ICMT, ACHE, RASGRP3, ATP12A, PPARA, CHRM3, PGR, SLC6A4, NR3C1, VDR

Column: pone.0314125.s001.xlsx-R_officinalis-Isoborneol; pone.0314125.s001.xlsx-S_officinalis-Isoborneol; pone.0314125.s001.xlsx-Peppermint-Isoborneol
Genes (99): BRD4, OPRD1, NR1H3, BRD3, EIF2AK1, NQO2, OPRK1, SLC6A3, CYP11B1, BRD2, ALOX5, ADORA2B, POLA1, MTNR1B, MTNR1A, TBXAS1, DPP4, TNKS2, ESR2, CA1, DHODH, PTAFR, SPHK1, LRRK2, FABP3, IMPDH2, PTGFR, TTK, SIGMAR1, HSD17B3, LTA4H, NR1H4, DRD2, HSD17B2, FABP5, HSD11B1, PGR, STK3, ACP3, NR1I3, SLC22A6, NR3C1, G6PD, ICMT, CYP51A1, OPRM1, GABBR1, BRS3, NPC1L1, SHBG, CDC25A, CYP11B2, PTGER2, MMP13, ADRA1A, TRPV3, CA2, PTGS2, PRMT3, CHRM3, FFAR1, IDO1, CA4, UTS2R, HMOX1, FABP2, CHRM1, PABPC1, PPARA, ADRA2C, ESR1, HTR2C, TRPV1, HDAC2, JAK1, POLB, UGT2B7, TRPM8, CYP19A1, SHH, LIPA, AR, TYMS, VDR, AKR1B10, CDC25B, FABP4, GPBAR1, SERPINA6, JAK2, CHRM4, BCHE, PPARD, KCNA5, P2RX7, SLC18A3, NR3C2, MAPK8, HRH3

Column: pone.0314125.s001.xlsx-R_officinalis-3-Octanone; pone.0314125.s001.xlsx-Peppermint-3-Octanone
Genes (95): PTPRC, CHRM4, LRRK2, DRD4, IMPDH2, TDP2, CTSS, ALOX5, HTR7, MCL1, MTNR1B, GSK3B, P2RX7, NQO2, PPARD, PARP10, NOS2, HMOX1, SRD5A1, MPO, HSD11B1, SIGMAR1, CA5A, KDM4E, ADH1B, CHEK1, EPHX1, DRD2, HTR2B, MAOA, CHRM1, PARP1, NQO1, AR, ABCG2, PPARA, CES2, MMP13, SRD5A2, CTSC, CYP19A1, NR1I3, LIPE, GRM2, RGS4, PREP, TYMS, HLCS, MTNR1A, FFAR1, CTSK, CES1, GSR, SLC6A3, KAT2B, CHRM3, ADH4, ACHE, SLC6A4, FABP5, IDO1, CA2, ACE, ADH1C, GABRA1, PIN1, TBXAS1, EPHX2, CHRM2, MMP8, ALOX12, CTSB, MALT1, CA12, FABP2, CTSL, CA1, CYP11B1, ALOX15, PTPRF, SLC6A2, CDC25B, MMP1, GRM5, SIRT2, GABRB3, PDE7A, MGLL, CYP11B2, CHRM5, CA4, ADH1A, MAOB, TLR9, PAOX

Column: pone.0314125.s001.xlsx-R_officinalis-Isopulegol
Genes (96): SCN5A, OPRD1, SCN9A, BCHE, FGFR1, EIF2AK1, HTR2C, TNKS2, MAPK1, PRKDC, PIM1, PTPN1, ADORA2B, EPHX2, CHRM4, OPRM1, ERBB2, AKR1C3, SLC6A2, STK26, BRD3, PTGS1, ACHE, SREBF2, LIPA, ESR1, JAK3, STK3, AOC3, CHRM3, TYK2, AKR1B10, PARP1, LTA4H, BRD4, DHODH, CHRM2, NR3C1, JAK2, CTSK, NQO2, UTS2R, AR, CHRM1, JAK1, ADRA1A, ACP3, EGFR, CYP11B2, MAPK8, IGF1R, PIM2, OPRK1, CA4, TTK, PTGS2, ESR2, CTSS, NR1H3, BRD2, MTNR1A, CA2, MAOA, HMOX1, CA1, KDR, ADRA2C, SIGMAR1, CYP2C19, TRPM8, GPBAR1, LRRK2, HSD11B1, PDE10A, NR1I3, ICMT, CLK4, INSR, CYP11B1, KCNE1, HSD17B2, CYP19A1, RPS6KA5, PABPC1, TYMS, ABCC9, TRPV3, SLC6A4, SHH, UGT2B7, NPC1L1, DRD2, KCNA5, CYP51A1, MTNR1B, PTAFR

Column: pone.0314125.s001.xlsx-R_officinalis-Thymol; pone.0314125.s001.xlsx-Peppermint-Thymole
Genes (95): CTSK, CNR1, CYP11B2, JAK3, MAPT, HSD17B3, GABRA1, SIRT2, TNNI3K, MPI, SLC6A2, CHRM1, ALB, CCR2, TSPO, CHEK1, JAK2, TTK, CYP11B1, JAK1, TAAR1, HTR2B, ACHE, NOS2, CTSS, TLR9, NOS3, CYP19A1, CD38, GRM5, ESRRG, HDAC3, CDK2, GABRA5, CA2, CTSL, MAPK10, SHBG, ECE2, HDAC1, AKT1, PIM1, CXCR2, DRD5, HRH4, CHRM2, MAPK14, GSK3B, TGFBR1, POLB, ALDH3A1, HDAC11, ASAH1, BRD1, AURKA, CA4, BRAF, CES1, MC4R, MAPK8, TRPA1, TYR, PTK6, HDAC10, PIM2, MAP2, FLT3, NOS1, BRPF1, ALDH1A1, LTB4R, GAPDH, PTGS1, SLC6A3, PRKCA, LIPE, CA5A, ALDH2, HTR2C, NISCH, MGLL, BACE1, HSD11B1, SCN5A, ALPL, HDAC6, CBR1, ADORA2A, TNKS2, ALOX12, SLC6A4, DRD3, MAPK9, LDHB, SCN2A

Column: pone.0314125.s001.xlsx-R_officinalis-Genanyl_Acetate
Genes (97): BACE1, GRIA4, SNCA, CA12, GRM5, THRB, DCTPP1, CHRM1, LIPE, ALDH2, CHUK, BCHE, ALDH3A1, HTR2B, GRM2, CYP17A1, MAOB, CCNB3, VCP, FLT1, GRIN2B, CCR4, CA13, NPY5R, ABL1, FAAH, ALOX5AP, IKBKB, HSD11B1, CTSL, PBRM1, MGLL, GCGR, HTR2C, PARP1, SLC6A4, SLC18A3, GSK3B, PDE5A, NAAA, CA7, CA14, EPHX2, ADRA2A, CA3, CTSS, CTSH, CHRM5, MTNR1A, HSP90AA1, HTR2A, CTSK, PIM1, CA5B, JAK1, ABHD6, CA5A, S1PR1, PTPRC, DAPK3, SLC6A2, CD38, CA2, PTGS2, KCNA5, MTNR1B, TAAR1, CDC7, NAMPT, SRC, CDK5R1, GLRA1, CHRM2, CTSB, ACHE, POLA1, GCK, ALDH1A1, KDR, CYP1A2, CYP2C19, CHRM3, LRRK2, CNR1, CYP11B1, KCNH2, TDO2, CYP11B2, CNR2, KIF20A, CA4, HRH3, HRH4, CHRM4, METAP2, EPHX1, TBXAS1

Column: pone.0314125.s001.xlsx-R_officinalis-Calamenene; pone.0314125.s001.xlsx-S_officinalis-Calamenene; pone.0314125.s001.xlsx-T_vulgaris-Calamenene; pone.0314125.s001.xlsx-Z_officinale-Calamenene; pone.0314125.s001.xlsx-Peppermint-Calamenene
Genes (100): ADRA2B, PTGER3, ALOX12, KDM1A, PTGER1, STS, POLB, KCNH2, HTR2A, NR3C1, ESR2, KDR, KIF11, CYP26B1, MAOA, DRD2, SLC5A2, TYR, SPHK2, THRB, ADCY10, RXRB, DUSP3, SLC22A2, CDK1, PGR, RORC, ADRA2A, ADORA3, ACHE, EBP, ESRRA, AR, TACR2, IGF1R, UGT2B7, S1PR5, CHRM3, S1PR1, ALK, TRPV1, HTR6, HTR1A, SLC6A3, CYP19A1, RXRA, CNR1, S1PR2, HAO1, HSD17B1, SIGMAR1, ALOX5, NR1I3, GPR18, GRIN2B, CYP26A1, AKR1C3, HMGCR, SLC6A4, HSD17B3, MAOB, ADRA2C, SRC, PTGS2, CXCR3, CYP1A2, CHRM1, SLC13A5, DRD3, CHRM2, RXRG, CDC25A, RARB, HTR2C, RARG, S1PR3, CNR2, S1PR4, NR1H2, SHBG, GPER1, GPR55, ESRRB, ADRB3, HTR1B, NR1H3, ALOX15, HTR2B, ESR1, PTGER2, PTGS1, SHH, PTGFR, SLC6A2, PNMT, HTR7, PPARA, POLA1, HSD11B1, RARA

Column: pone.0314125.s001.xlsx-R_officinalis-α-Calacorene; pone.0314125.s001.xlsx-R_officinalis-α-Thujone; pone.0314125.s001.xlsx-S_officinalis-Thujone; pone.0314125.s001.xlsx-S_officinalis-α-Calacorene; pone.0314125.s001.xlsx-S_officinalis-α-Thujone; and 5 more
Genes (100): ESR1, HTR6, BACE1, NR1H4, SIGMAR1, MGLL, CDC25A, SCN5A, RARA, PTGER3, RET, DRD3, HTR1B, PTGER2, CES1, HMGCR, PPARA, CYP1A2, ADRA1A, NR1I2, CYSLTR1, CYP26B1, ADRA2C, ESR2, TACR2, MAOA, CHRM4, CYP2D6, CYP19A1, SLC6A3, SCN9A, TBXAS1, PTPN1, PIN1, PTGS1, KDM4A, PTPRC, PGR, CHRM3, SLC6A4, CHRM5, DUSP1, PTGS2, ADRA2A, CYP2C19, OPRD1, CYP24A1, CDC25B, BCHE, HSD17B3, CHRM1, DRD2, SLC6A2, HRH1, RXRG, NOS2, CYP26A1, ACHE, CXCR3, ADORA3, RARB, PTPN22, CNR1, SHBG, MPO, HTR2B, NR3C1, DRD5, AR, ADRA1D, HTR2C, MAOB, CHRM2, ADORA2A, RARG, TOP1, TBXA2R, PTPRF, CYP11B1, ADRA2B, CNR2, F10, CES2, ADORA1, HRH2, RORC, F2, OPRK1, EGFR, RXRB, PTGER4, OPRM1, CYP11B2, DRD1, CYP17A1, SCN2A, RXRA, IDO1, GRIK1, HSD17B1

Column: pone.0314125.s001.xlsx-R_officinalis-Cadalene; pone.0314125.s001.xlsx-S_officinalis-Cadalene; pone.0314125.s001.xlsx-T_vulgaris-Cadalene; pone.0314125.s001.xlsx-Z_officinale-Cadalene
Genes (66): MGLL, GSK3B, KCNH2, MAOB, GABRB3, HRH3, GABRA1, AR, ADORA3, ALOX5, CNR1, HTR1B, PPARA, CES2, ADRA2B, CYP2A6, CA2, CXCR3, HTR6, ESR2, ALB, CYP2C19, ADRA2A, ACHE, KIF11, ESR1, PTGS2, SLC22A6, SLC6A2, KDM4A, SLC18A2, TRPA1, SLC6A4, HTR1D, FABP3, CYP2C9, CYP2D6, BBOX1, TYR, AOC3, ESRRG, SRD5A2, PLA2G2D, HRH1, SIGMAR1, PTGS1, KDM1A, SHBG, PLAU, MAOA, SLC6A3, CYP1A2, CES1, CNR2, FABP4, HTR2B, PIN1, CXCL8, HTR2A, AHR, TAAR1, HTR2C, FAAH, KCNN4, CYP3A4, ADRA1A

Column: pone.0314125.s001.xlsx-R_officinalis-Eugenol; pone.0314125.s001.xlsx-S_officinalis-Eugenol; pone.0314125.s001.xlsx-T_vulgaris-Eugenol; pone.0314125.s001.xlsx-Z_officinale-Eugenol; pone.0314125.s001.xlsx-Peppermint-Eugenol; and 1 more
Genes (98): CA3, CDK2, JAK1, KDR, CLK2, F2, ADORA2A, MPI, HSD17B3, TMIGD3, DAO, MAPK14, HDAC6, ACHE, RPS6KA3, CHEK1, CHRNA3, FADS1, CHRNA4, TLR9, CDK1, CDC7, SRD5A1, SERPINH1, BCAT2, HDAC2, EPAS1, CA1, CDC25B, CLK4, VEGFA, KCNMA1, MIF, CTSV, CXCR2, TLR7, PTPN22, TGFBR1, HSD17B2, DRD1, AKT1, PLK4, PDE5A, CBR1, ALPL, PDE7B, MAPK10, FGFR1, UPP1, PTPRC, MMP1, AURKA, PARP1, AR, DRD5, GRM4, TTR, ALOX15, NOS1, BRAF, TDO2, FTO, GPR84, JAK2, DRD4, ADORA1, PNP, PDE7A, CA2, CA5A, MAPK8, TYK2, TYMP, MAPK9, PTGS1, AOC3, TYMS, NOS3, EGLN1, FLT3, GRM5, DCTPP1, HDAC8, DUSP3, DRD2, PSMB5, CA12, TUBB1, ABCB1, CA9, CTSL, MMP9, CYP17A1, AURKB, METAP2, MB, CHRM5, SRC

Column: pone.0314125.s001.xlsx-R_officinalis-Ferruginol
Genes (96): NR1H2, AR, SIRT2, ADRA2C, CPT1A, ESRRA, SLC6A3, PTGS2, NR1I3, HCRTR2, HTR6, RIPK1, MC4R, HSD17B1, KAT2B, POLB, CETP, SCN2A, LTB4R, PARP1, TTR, ADCY10, GPR18, GPBAR1, ADRB3, CDK2, CRHR1, KDR, NR3C1, PRKCD, OPRD1, ADORA3, NOS1, OPRK1, TYR, CNR2, RARB, HTR1B, UQCRB, BRS3, HDAC6, NR1H3, CYP24A1, ASAH1, CNR1, GPR55, CYP19A1, ADRA2A, HSD17B2, TYMS, EP300, RXRG, STS, ADRA2B, PIM2, P2RY1, HRH1, SAE1, TRPV1, ESR1, ALOX15, HNF4A, GCK, RXRA, PRKCQ, QRFPR, SRC, FYN, ALK, NOS3, PGR, HRH4, GPER1, ESR2, OPRM1, POLA1, CHRM3, SLC22A2, MAP2, SLC6A4, SLC6A9, HTR2B, HTR1A, CHRM1, ALOX5, SCN5A, ALOX12, KCNMA1, TACR2, IGF1R, SLC6A2, ESRRB, SHBG, SIGMAR1, CHRM2, ACHE

Column: pone.0314125.s001.xlsx-R_officinalis-α-Cubebene; pone.0314125.s001.xlsx-R_officinalis-α-cubenene; pone.0314125.s001.xlsx-S_officinalis-α-Cubebene; pone.0314125.s001.xlsx-T_vulgaris-α-Cubebene; pone.0314125.s001.xlsx-T_vulgaris-α-cubenene; and 2 more
Genes (88): FABP4, SREBF2, ESR2, CTSD, CHRM2, CD81, PRKCH, ACP1, PPARA, BACE1, CYP19A1, ALOX5, NPC1L1, SLC6A3, CES2, CYP1A2, SCD, PREP, SERPINA6, POLB, AR, FAAH, MGLL, PIN1, CNR1, PTGS1, ESR1, CXCR3, UGT2B7, PTPN2, FABP5, ADORA3, MAOB, SLC6A2, HTR2A, PPARD, SRD5A1, FABP3, CES1, G6PD, PLA2G1B, PPARG, PTPN11, PTPN1, CDC25B, SQLE, CYP2C19, PGR, HIF1A, SLC6A4, SIGMAR1, CYP51A1, NR1I3, MAPK3, CCR5, RORA, TOP1, HSD17B3, RBP4, CDC25A, NR1H2, DHCR7, BCHE, TERT, PTPRF, SHBG, AKR1B10, SRD5A2, NOS2, HSD11B1, TRPA1, ACHE, FABP1, HSD11B2, NR1I2, CYP17A1, RORC, PTPN6, PTGS2, NR3C1, PDE4D, TRPV1, PTGES, HMGCR, CNR2, NR3C2, LSS, NR1H3

Column: pone.0314125.s001.xlsx-R_officinalis-Thuja-2_4-Diene; pone.0314125.s001.xlsx-R_officinalis-2_4-Thujadiene; pone.0314125.s001.xlsx-S_officinalis-Thuja-2_4-Diene; pone.0314125.s001.xlsx-S_officinalis-2_4-Thujadiene; pone.0314125.s001.xlsx-T_vulgaris-Thuja-2_4-Diene; and 5 more
Genes (32): VDR, FYN, GLI1, CYP19A1, ADORA1, PTPN1, ESR2, TRPA1, PPARA, RARG, ALOX5, ALOX15, ADORA3, LTB4R, CES1, GLI2, RXRG, ESR1, CES2, RARB, RARA, CNR2, MPI, SLC5A7, RXRA, ADORA2A, RBP4, SQLE, AR, PPARG, ALOX12, ACHE

Column: pone.0314125.s001.xlsx-R_officinalis-Pinocarveol; pone.0314125.s001.xlsx-Peppermint-Pinocarveol
Genes (97): DRD2, LRRK2, BRD2, ESR1, MTNR1B, NR1I3, EGFR, CYP19A1, CHRM3, PTPN6, MAPK1, MDM2, EIF2AK1, UTS2R, AKR1B10, STK26, HSD11B1, CA1, HMOX1, EPHA4, HSD17B2, PTAFR, SCN9A, HDAC2, AURKA, CA4, RPS6KA5, CTSK, JAK1, ATP12A, CHRM1, PTGES, BCHE, CYP11B1, TYK2, CDC25B, NOS1, AR, ICMT, PRKDC, MTNR1A, SCN5A, ACP3, SREBF2, CLK4, GPBAR1, OPRM1, JAK3, PTK2, MAPK8, CYP11B2, BRD3, OPRK1, TRPM8, CA2, RORA, NR3C2, NQO2, OPRD1, PABPC1, CHRM4, SLC6A4, SLC6A2, ADRA2C, LTA4H, IDO1, TRPV3, PIM1, KDR, NR1H4, ACHE, PIM2, ELANE, STK3, CHRM2, POLB, ADRA1A, BRD4, PARP1, NR4A1, TYMS, DHODH, KCNA5, CDC25A, PTGS1, RORC, IMPDH2, JAK2, CTSS, HTR2C, NR1H3, SHH, UGT2B7, LIPA, PTPN2, NPC1L1, CES1

Column: pone.0314125.s001.xlsx-R_officinalis-E-Caryophyllene
Genes (78): NR1I2, SERPINA6, PTPN2, PTGER2, SRD5A2, GLI1, BCHE, ADORA3, RARG, PTGES, PTPN1, PTGS1, LSS, CCR5, PLA2G4A, MAOB, FFAR1, TERT, PGR, CYP2C19, PPARA, CXCR3, TRPA1, CYP19A1, CYP51A1, SPHK2, RBP4, RORC, TRPV1, PREP, HMGCR, SHBG, UGT2B7, FABP1, SPHK1, CNR1, FDFT1, SREBF2, VDR, NR3C2, FABP5, SIGMAR1, SLC6A4, ADORA2A, ESR1, ESR2, HSD17B3, CES1, FAAH, FNTB, CNR2, GLI2, SLC6A2, AR, CTSD, NR3C1, NR1I3, PPARD, CYP17A1, PTGER1, RARA, FABP4, RORA, SRD5A1, PPARG, ADORA1, CES2, FABP3, ALOX5, SQLE, NPC1L1, PTPN6, CHRM2, NR1H3, TOP1, SCD, RARB, ACHE

Column: pone.0314125.s001.xlsx-R_officinalis-Spathulenol
Genes (98): EIF2AK1, PIK3CB, TSPO, CNR1, STK3, SLC6A4, CCR9, BRS3, NPC1L1, ADRA1A, ICMT, ATP12A, ESR2, AKR1C3, CLK4, KCNA5, CHRM3, JAK3, SREBF2, HIF1A, MAPK8, ROCK2, EZH2, CYP51A1, CYP17A1, SLC6A9, KCNA3, SLC10A2, SLC6A3, PLA2G7, TRPV3, HSD17B3, BRD4, MTNR1B, ALOX5, CYP11B1, OPRD1, SCN9A, JAK1, OXTR, POLB, DRD2, PGGT1B, EPHX2, P2RX7, HSD11B1, GRM5, LIPA, ACHE, MMP13, HSD17B2, NQO2, MAPK14, NPY5R, SCN5A, ESR1, IDO1, AKR1B10, PRKDC, CNR2, BCHE, PIM1, UGT2B7, EGFR, JAK2, C5AR1, PGR, NR4A1, TRPV1, PTK2B, SLC18A3, PARP1, CHRM1, CYP11B2, AVPR1A, BRD3, PRKCQ, CTSK, PTGS1, ABHD6, BRD2, MTNR1A, HRH3, LRRK2, NPY2R, ERBB2, PIK3CA, SHBG, OPRK1, PABPC1, PTGS2, AR, PER2, NR1H3, PIK3CD, RHOA, CYP19A1, PIM2

Column: pone.0314125.s001.xlsx-R_officinalis-Linalyl_Acetate
Genes (92): ADORA2B, CTSS, CYP11B2, CTSK, ADRA2B, CTRB1, KCNK2, PTAFR, TAAR1, HRH3, CYP11B1, F2, ADRA2C, CHRM2, ALDH2, GABRA5, EPHX1, PDGFRA, IDH1, TNKS2, IDO1, ADRA2A, PPARG, CXCR2, TSPO, KDR, FKBP1A, LIPE, CRHR1, JAK2, KCNN4, PTGS1, CHRM3, HRH4, DHFR, ADORA2A, CCR5, CCR1, CHRM5, EPHX2, FLT3, GRM5, PLA2G6, PDE5A, CTSL, HSD17B3, CHRM4, CTSB, NOD1, BCHE, P2RX7, CHRM1, CHRNA4, ELANE, NISCH, BRD4, ADRA1A, HSP90AB1, ADORA3, JAK3, ADORA1, AURKA, PDE10A, PIK3CB, ALOX15, P2RY1, GRM2, PLA2G7, PIK3CA, ADRA1D, CA2, PIM1, CCR8, HTR6, HMOX1, TRPA1, PIK3CG, LRRK2, GABRA1, GPR55, CTSH, THRB, TGFBR1, SLC6A4, METAP1, EGFR, C1R, GABRA3, EGLN3, PSMB1, CES1, GABRA2

Column: pone.0314125.s001.xlsx-R_officinalis-Piperitone; pone.0314125.s001.xlsx-Z_officinale-Piperitone; pone.0314125.s001.xlsx-Peppermint-Piperitone
Genes (99): FAAH, NOS2, CHRM1, MTNR1B, DRD4, SHBG, ACP1, SLC6A4, GRM5, SLC6A3, CTSB, TOP1, HSD11B2, GLI2, PARP1, TYMS, MTNR1A, TNF, HSD17B3, FFAR1, SRD5A2, CDC25A, P2RX7, CCR5, NPC1L1, EPHX2, CD81, PTPN2, POLA1, IDO1, DNMT3A, PDE7A, PPARA, PPARG, ADH1C, HSD11B1, NR1H3, CYP17A1, PRKCH, RORC, FABP4, PTPN11, PDE4D, G6PD, PTGES, FABP3, SERPINA6, TERT, ESR2, KCNK2, PPARD, HTR7, PTPN1, RORA, PTGS1, FDFT1, CA4, CTSK, HMGCR, MAOA, ADORA3, METAP1, PTPN6, MAOB, FABP5, MAPK3, ALOX5, PTPRF, SCD, CYP19A1, PABPC1, CA1, PLA2G1B, NR1I3, SRD5A1, TRPA1, PGR, CES1, FABP1, BACE1, CTSL, NR3C2, BCHE, GLI1, SIGMAR1, PLA2G4A, AKR1B10, ADH1A, MPO, NR1I2, CA2, TRPV1, POLB, NR3C1, CYP51A1, DRD2, AR, CTSD, ESR1

Column: pone.0314125.s001.xlsx-R_officinalis-cis-Verbenol; pone.0314125.s001.xlsx-S_officinalis-cis-Verbenol; pone.0314125.s001.xlsx-T_vulgaris-cis-Verbenol; pone.0314125.s001.xlsx-Z_officinale-cis-Verbenol; pone.0314125.s001.xlsx-Peppermint-cis-Verbenol
Genes (100): FABP1, PGR, ESR1, DHCR7, CA1, KMT5A, CETP, SQLE, SPHK2, PTGDR, CHRM4, SIGMAR1, MAPK3, SLC6A4, PPARA, FABP3, ACP3, ACP1, JAK2, LRRK2, AR, SHBG, PTPN1, FABP4, BCHE, PTGER1, SLC6A2, KCNA5, LIPA, AKR1B10, HMGCR, POLB, PTPN11, ADRA2C, MTNR1A, UGT2B7, TOP1, NR1H3, ELANE, HMOX1, TNF, BRD3, SLC22A6, CD81, DRD2, PABPC1, PTPN2, CDC25B, NR1I3, ATP12A, SLC6A3, DHODH, CYP17A1, NR3C1, FFAR1, ADRA1A, RORA, TRPV3, BRD4, PLA2G1B, BRD2, PTPRF, PTGER2, ESR2, TRPM8, PPARD, CDC25A, PPARG, NQO2, G6PD, PRKCH, PTGIR, PARP1, NR1H2, MTNR1B, PTGER4, MAPK8, CHRM2, NPC1L1, CA2, PTGFR, CYP19A1, RORC, CYP51A1, SRD5A2, UTS2R, PTAFR, FABP5, PTGES, SCD, PTPN6, JAK1, SREBF2, HIF1A, CA4, RBP4, SPHK1, LTB4R, ACHE, CYP2C19

Column: pone.0314125.s001.xlsx-R_officinalis-Camphre; pone.0314125.s001.xlsx-Peppermint-Camphor
Genes (95): SHBG, BRD9, MPO, GLI1, GABBR1, EPHX2, GRM4, CHRM1, GPBAR1, SRD5A1, CTSK, CA1, PAOX, FABP2, SLC6A2, SERPINA6, EPHX1, SRD5A2, IMPDH2, ADH1A, CTSL, CYP11B1, HSD11B1, CTSB, CES1, SLC5A7, POLB, FABP3, FFAR1, CA2, NOS2, CTRC, PARP1, DRD4, ACHE, CDC25A, FAAH, PPARA, NR1H4, GSK3B, GLI2, TYMS, ADH1C, SLC6A3, UGT2B7, TYK2, LRRK2, PRSS1, ADH1B, FLT3, MGLL, CA4, PDE7A, MTNR1A, HSD11B2, CYP11B2, HTR7, DRD2, ADRA2C, PTGFR, CDC45, SLC22A6, CYP2A6, AR, G6PD, CHRM4, VDR, FABP5, IDO1, NQO2, NPC1L1, CHRM3, CES2, SIRT2, KCNA5, CHRM2, MAOB, NR1I3, PTGER2, PPARD, ADH4, ACE, CYP19A1, SIGMAR1, HMOX1, CHRM5, P2RX7, KCNK2, PARP10, KAT2B, FABP4, TBXAS1, HSD17B3, AKR1B10, MTNR1B

Column: pone.0314125.s001.xlsx-R_officinalis-Nopol; pone.0314125.s001.xlsx-Z_officinale-Nopol; pone.0314125.s001.xlsx-Peppermint-Nopol
Genes (99): TRPV3, NR1I3, AR, PTPN2, TYK2, PRMT3, ACP3, FABP4, PTAFR, HMOX1, DRD2, ACHE, TNKS2, PTGER1, IDO1, SLC5A7, NR1H3, ACP1, TOP1, CYP11B2, CYP11B1, MTNR1A, ADRA1A, SQLE, DHCR7, PIM1, PTGS1, SHH, PABPC1, SREBF2, ESR2, PTPRF, FFAR1, EPHX2, JAK2, SLC6A2, BCHE, SIGMAR1, MTNR1B, JAK3, CHRM2, PPARA, BRD4, HMGCR, CYP19A1, NR3C1, NR3C2, UGT2B7, CA4, HDAC2, PTGS2, AKR1B10, PIM3, PLA2G1B, G6PD, CA2, TRPM8, NPC1L1, FABP1, GLRA1, RORC, CYP2C19, EBP, FABP5, CYP17A1, LTA4H, ADRA2C, UTS2R, BRD2, TBXAS1, TYMS, SLC6A4, AKR1C3, PTPN11, RORA, SCD, CYP51A1, JAK1, PTPN6, EGFR, LIPA, SERPINA6, SHBG, HTR2C, EPHA4, PGR, PPARD, CA1, FABP3, ESR1, SLC18A3, PTGER4, PTGER2, PTPN1, CD81, BRD3, PTGIR, PER2, NR1H2

Column: pone.0314125.s001.xlsx-R_officinalis-1-octan-3-ol
Genes (97): CDK5R1, HSD11B1, CA4, CA2, ADRA1A, NR1I3, TRPV3, NR1H3, SIGMAR1, ADORA2B, SCN5A, MAP3K14, PGR, AURKA, CHEK1, SCN9A, LIPA, EGFR, BACE1, TYK2, AR, CASP1, DHODH, STK26, LTA4H, DRD4, F2RL3, HMOX1, STK3, FGFR1, MAPKAPK2, CYP2C9, MTNR1B, CYP11B2, LRRK2, NQO2, MGLL, KDM1A, TYMS, NR3C2, TNKS2, ALOX5, TNNC1, CHRM4, KCNA5, UGT2B7, CA1, INSR, PSEN2, CYP19A1, CYP2C19, OPRD1, LIPE, CYP51A1, IGF1R, ELANE, SLC6A3, PTAFR, MAPK8, TRPM8, CHRM3, JAK2, PTGS1, ABCC9, OPRM1, CHRNA3, MTNR1A, CES1, OPRK1, JAK1, JAK3, KDR, CHRM2, PIM3, NOS2, MAPK1, CDK1, HSD17B2, PIM1, AOC3, IDO1, CYP11B1, DRD2, CHRM5, ADRA2C, HRH3, CHRM1, ACP3, ADORA2A, PARP1, NOS1, RPS6KA5, CCNE2, PTK2, UTS2R, KIF11, PYGL

Column: pone.0314125.s001.xlsx-R_officinalis-α-Campholenol
Genes (99): PTAFR, SLC5A7, ESR1, CYP51A1, PTPN2, CYP17A1, PRKCG, EPHA4, LTA4H, AKR1C3, CA1, ATP12A, NPC1L1, FABP3, EPHX2, ACHE, FFAR1, JAK3, AKR1B10, NR1H3, FAAH, CYP19A1, SLC6A2, HDAC2, PIM3, CYP11B2, PRKCD, JAK1, PTPN11, PER2, MAPK1, PTPRF, RORA, LRRK2, RASGRP1, SRD5A1, FABP5, PTPN6, PIM1, PPARD, SLC6A4, STK3, KCNH2, PTGER1, HSD17B3, CYP2C19, PTPN1, NR1H2, RORC, PPARA, PLA2G1B, CDC25B, NR1I3, CYP11B1, SHBG, EGFR, JAK2, AR, CHRM1, TRPV3, PTGS1, LIPA, BCHE, CHRM2, TOP1, OPRM1, SIGMAR1, PABPC1, TERT, SREBF2, TYK2, CHRM4, ACP1, PTGER2, SCD, PRKCB, CNR1, PRKCQ, HMGCR, PREP, SLC18A3, DRD2, ICMT, CHRM5, PRMT3, FABP1, TYMS, SQLE, PRKCE, HSD17B2, SCN5A, TRPM8, CA2, HMOX1, MAP3K14, SCN9A, CA4, ESR2, FABP4

Column: pone.0314125.s001.xlsx-R_officinalis-Widdrol; pone.0314125.s001.xlsx-S_officinalis-Widdrol; pone.0314125.s001.xlsx-T_vulgaris-Widdrol; pone.0314125.s001.xlsx-Z_officinale-Widdrol; pone.0314125.s001.xlsx-Peppermint-Widdrol
Genes (99): CDC25A, PPARA, PABPC1, PTGER4, PPARD, ICMT, TBXAS1, HIF1A, PPARG, SLC6A4, SLC6A2, AKR1B10, NPC1L1, CYP2C19, RORA, EBP, PTGIR, ABHD6, CNR1, ACP1, PTGS1, NR1H2, PSEN2, SCD, FABP5, HMGCR, GLRA1, PTGES, PLA2G1B, NOS2, FABP3, GCGR, JAK2, PIK3CA, CHRM2, SHBG, BCHE, PIK3CG, FABP4, HSD11B2, CHRM4, SHH, NOS1, G6PD, FDFT1, FAAH, TERT, PRKCD, CES2, SREBF2, ATP12A, NR3C1, GRM5, RORC, CHRM1, UGT2B7, HRH3, PREP, PTPN6, SLC22A6, CHRM5, JAK1, CHRM3, AR, SERPINA6, PER2, PTPN22, IDO1, NR1H3, HSD11B1, PRKDC, TOP1, PTPN1, NR1I3, SQLE, PTPN2, CYP51A1, ESR2, KCNA3, EPHX2, PTGER2, FFAR1, PTGER1, GC, CYP19A1, DHCR7, VDR, PTPN11, PTGS2, ESR1, PDE4D, CYP17A1, PTPRF, POLB, PGGT1B, PTGFR, PTGDR, FABP1, ACHE

Column: pone.0314125.s001.xlsx-R_officinalis-trans-sabineneHydrate
Genes (99): FABP5, TYMS, NR1H4, PRMT3, ADRA1A, TRPM8, CA4, NPC1L1, SLC6A3, MAPK8, BRD4, NR3C1, ICMT, G6PD, JAK1, HSD11B1, STK26, GABRA2, HMOX1, UTS2R, HSD17B2, NR4A1, CYP17A1, OPRD1, PGR, ESR1, DRD2, GPBAR1, GABBR1, EIF2AK1, JAK2, CTSS, PRKDC, PARP1, CDC25B, EGFR, SHBG, CA2, CLK4, HTR2C, HSD17B3, CYP11B1, SHH, BRD2, NR3C2, MAPK1, PTAFR, TRPV1, ACP3, PPARA, BCHE, TNKS2, PABPC1, MMP13, CTSK, NR1H3, AR, ADRA2C, POLA1, TBXAS1, CDC25A, OPRM1, DHODH, SCN5A, SLC18A3, OPRK1, NR1I3, ESR2, MTNR1A, ALOX5, TNNC1, TRPV3, FABP3, IMPDH2, CYP19A1, FABP4, BACE1, CA1, CYP11B2, LIPA, PPARD, MTNR1B, IDO1, KCNA5, LTA4H, CHRM4, EPHX2, HRH3, P2RX7, UGT2B7, AKR1B10, LRRK2, BRD3, NQO2, SERPINA6, ADORA2B, STK3, PTGS2, SCN9A

Column: pone.0314125.s001.xlsx-R_officinalis-β-Thujone; pone.0314125.s001.xlsx-Peppermint-β-Thujone
Genes (95): GABBR1, SIGMAR1, GRM5, SRD5A1, ADH4, CA2, HTR7, PIN1, KCNK2, MMP1, ADH1B, PREP, GPBAR1, MAOB, SRD5A2, UTS2R, CES2, MPO, HSD11B1, ACE, VDR, HSD11B2, UGT2B7, IMPDH2, GABRA2, CHRM3, PARP10, GLI2, TYMS, HMOX1, EPHX2, PARP1, MGLL, PTGS2, LRRK2, AR, CTSC, ALOX15, ALOX12, NQO2, GLI1, PTPRF, CA4, CA5A, CTSK, CES1, ADH1C, PAOX, G6PD, GSK3B, TLR9, HSD17B3, NR1I3, CHRM5, FLT3, CHRM2, SLC5A7, MMP8, KCNA5, NOS2, CYP19A1, CTSL, CTSS, HTR2B, CA1, PDE7A, NPC1L1, CHRM4, ADH1A, PABPC1, SERPINA6, MAOA, CTSB, TNKS2, SHBG, IDO1, SLC6A3, SLC6A2, ACHE, TBXAS1, MMP13, P2RX7, EPHX1, NR1H4, KAT2B, MTNR1B, SIRT2, AKR1B10, POLB, DRD4, SLC6A4, ALOX5, CHRM1, TPO, MTNR1A

Column: pone.0314125.s001.xlsx-R_officinalis-β-Thujene; pone.0314125.s001.xlsx-S_officinalis-β-Thujene; pone.0314125.s001.xlsx-T_vulgaris-β-Thujene; pone.0314125.s001.xlsx-Z_officinale-β-Thujene; pone.0314125.s001.xlsx-Peppermint-β-Thujene
Genes (68): POLB, HSD17B3, ACHE, AR, SCD, FABP1, SREBF2, PDE4D, SRD5A2, PLA2G1B, NR1I2, CYP2C19, UGT2B7, PPARG, PTPN6, TERT, NR1I3, RBP4, AKR1B10, CHRM2, PPARD, PREP, CDC25B, BCHE, SIGMAR1, CNR2, ESR2, FABP4, CYP19A1, RORA, SHBG, FABP5, LSS, SLC6A2, CES1, PTGES, CTSD, HSD11B1, NR3C2, PTPN2, ACP1, SLC5A7, CES2, NPC1L1, NR1H3, CYP17A1, CCR5, SLC6A4, PTPRF, RORC, TOP1, G6PD, SQLE, FABP3, FAAH, TRPA1, ESR1, NR3C1, PGR, HMGCR, PPARA, SERPINA6, CNR1, PTGS1, TRPV1, SRD5A1, PTPN1, CYP51A1

Column: pone.0314125.s001.xlsx-R_officinalis-Italicene; pone.0314125.s001.xlsx-S_officinalis-Italicene
Genes (87): CNR2, HSD11B2, BCHE, SRD5A2, TRPA1, PTPN6, CYP17A1, MAOB, CTSD, SLC6A2, SQLE, ESR2, TERT, CXCR3, SREBF2, TOP1, SCD, NOS2, ESR1, CES2, MAPK3, CHRM2, DHCR7, HSD11B1, ALOX5, CD81, NR1I2, BACE1, FFAR1, PDE4D, NR3C2, ACP1, CDC25B, ADORA3, LSS, AR, POLB, CYP19A1, NR1H2, RORA, NR3C1, CDC25A, ACHE, HMGCR, PTPN11, SIGMAR1, PPARA, PPARG, PPARD, RBP4, FABP1, CYP2C19, PTPN2, PLA2G1B, FABP5, FABP4, HSD17B3, NR1H3, RORC, SLC6A3, NR1I3, CCR5, CYP51A1, PTGES, PREP, PTPN1, PTGER1, SHBG, FAAH, UGT2B7, PRKCH, SRD5A1, PTGIR, AKR1B10, PTGS1, PTPRF, SERPINA6, TRPV1, FABP3, PTGER2, PTGS2, NPC1L1, G6PD, CNR1, PGR, SLC6A4, CES1

Column: pone.0314125.s001.xlsx-R_officinalis-E-Isocitral
Genes (96): EPHX1, DRD2, ALDH1A1, GRM5, SELE, ADH4, CDC25B, SLC6A2, HSD11B1, SRD5A2, CTSK, CA1, SRD5A1, IDO1, MGLL, MPO, CA2, PARP2, TDO2, MAOB, TTR, CA14, P2RX7, PTPRC, ACE, CNR2, PSMB5, FAAH, EPHX2, NOS2, IMPDH2, CYP2A6, ADH1B, CHRM5, SLC6A4, SIGMAR1, ABCG2, NOTUM, ALOX5, CHRM1, PTK2B, ADH1C, PTPN2, CHRM4, HLCS, HDAC1, HMOX1, PTPN1, TGM2, CHRM2, HDAC6, NR3C1, MCL1, NR4A1, GSR, SIRT2, ADH7, ADH1A, TERT, SLC5A7, MMP13, IKBKB, PTPRF, PGR, CA9, TYMS, NQO2, HSPA1A, SLC6A3, MTNR1A, MMP1, CA3, CTSB, CYP17A1, FABP3, CCND1, CHRM3, ICAM1, ALOX12, TYMP, DRD4, CYP2C19, AR, PTGS2, ALOX15, MTNR1B, HTR2C, PARP1, CA12, MAOA, TRPA1, CTSL, JAK1, JAK2, TPO, CA7

Column: pone.0314125.s001.xlsx-R_officinalis-Citronellal
Genes (93): CTSK, PDE7A, HTR2A, PTPN2, FABP4, CTSL, MAOA, CHEK1, HLCS, PTPN1, PGR, PPARA, PRSS1, ADH7, CYP19A1, ALOX15, IMPDH2, ADH4, CYP11B2, HMOX1, PARP1, CTSD, TYMS, SCN2A, DRD2, CHRM1, CCND1, AKR1C3, TRPV1, F2, HDAC1, ACE, PSMB5, AHR, ADH1C, CHRM5, ADH1A, MMP8, MMP1, CNR1, CHRM4, EPHX1, MTNR1A, KAT2B, PPARG, TRPA1, FABP3, AR, MAOB, ADH1B, NQO2, PARP2, CACNA1B, PTPRC, NR1I3, TERT, HTR2C, DRD4, F13A1, TDO2, CYP11B1, IKBKB, PIN1, TGM2, FABP1, JAK1, HDAC6, SRD5A1, MTNR1B, P2RX7, CYP2A6, PTGS1, CA12, CTSC, JAK2, TTR, GSR, CHRM3, SRD5A2, FABP5, PTPN6, CTSB, MMP13, EPHX2, SIRT2, ALOX12, FAAH, GRM5, CYP17A1, ABCG2, SIGMAR1, ALDH1A1, PPARD

Column: pone.0314125.s001.xlsx-R_officinalis-Epicedrol
Genes (99): AKR1B10, GABRA2, AVPR1A, BRD2, NR3C1, SCN9A, G6PD, SIGMAR1, CA4, LIPE, ICMT, CDC25B, PIK3CD, PRKCD, NR3C2, JAK2, PABPC1, EIF2AK1, POLA1, GPBAR1, KCNA5, LRRK2, POLB, MTNR1B, CYP17A1, NR1H3, TRPV1, ALOX5, HSD11B1, CDK8, ABHD6, NPY5R, HSD17B2, TRPV3, TRPM8, NR1I3, ADORA2A, PER2, CYP51A1, PIM2, OPRD1, PIM1, CHRM3, CHRM1, CA1, NPC1L1, MAPK8, GABBR1, NR4A1, SERPINA6, ADRA1A, SHBG, PRKDC, BRD4, CDC25A, HIF1A, CYP19A1, PIK3CA, MMP13, OXTR, UGT2B7, NQO2, PTGS2, LIPA, CLK4, CNR2, JAK3, JAK1, SCN5A, CA2, CTSS, ESR1, PIK3CB, ADORA3, VDR, CYP11B1, SHH, SLC10A2, HSD17B3, PARP1, SLC6A3, PGR, HRH3, IDO1, CYP11B2, NR1H4, GRM5, PRKCQ, OPRK1, EPHX2, PLA2G7, MTNR1A, BRD3, CNR1, KDR, ESR2, AR, P2RX7, SLC18A3

Column: pone.0314125.s001.xlsx-R_officinalis-Caryophylla-4_8-diene-5-o
Genes (98): MAPK8, HMOX1, EPHX2, HSD17B3, NOS1, PGR, C5AR1, KCNA5, MTNR1B, PRKCB, PRKDC, PARP1, P2RX7, PIK3CB, JAK2, CHRM1, UGT2B7, JAK1, FLT3, BRD2, PRKCD, GRIA2, LIPA, MMP13, SLC18A3, RASGRP1, SIGMAR1, PTGS1, GCGR, PRKCQ, NR1I3, PABPC1, MTNR1A, PRKCE, CYP19A1, ABHD6, CYP11B2, AR, SLC6A3, SERPINA6, PGGT1B, NR3C2, HIF1A, BACE1, SCN9A, CHRM4, PIM3, KCNA3, ICMT, CNR2, CHRM3, NQO2, KIT, HSD11B1, KCNH2, CLK4, HSD17B2, BRD3, PIM1, PIK3CD, SLC6A4, SCN5A, METAP2, IDO1, TRPV1, PRKCG, OXTR, NPY5R, CDK8, OPRK1, CHRM5, CYP11B1, GRM5, PER2, HRH3, PIK3CA, PTPN22, PRKCA, BRD4, SLC10A2, NR3C1, ALOX5, OPRD1, KDR, CASR, LRRK2, STK3, NR1H3, TRPV3, EPHX1, MAPK14, EIF2AK1, ADRA1A, PIK3CG, EPHA4, BRS3, PRKCH, DRD2

Column: pone.0314125.s001.xlsx-R_officinalis-T-Cadinol; pone.0314125.s001.xlsx-Peppermint-T-Cadinol
Genes (98): RASGRP3, AKR1B10, ATP12A, ACP1, BRD2, PLA2G1B, SQLE, FABP3, TRPM8, ICMT, RORC, PIK3CA, AR, CES2, CDC25A, NR3C1, HMGCR, RORA, FFAR1, ESR2, G6PD, FABP4, PTPN2, PTGS2, OXTR, EIF2AK1, PABPC1, SLC6A3, BRD4, PPARA, PTPN11, NR1I3, PTGER2, TOP2A, LTB4R, PTPN1, TOP1, PTGS1, PPARG, CHRM2, LIPA, CDC25B, TERT, PIK3CB, SLC6A2, BRD3, POLB, SREBF2, CD81, ABHD6, ESR1, SLC18A3, NR1H3, P2RX7, HSD11B1, NOS2, BCHE, CYP19A1, CA1, EPHX2, SERPINA6, SHBG, LSS, GLRA1, KCNA5, PDE4D, PER2, PTGES, DHCR7, SCD, PGR, OPRK1, OPRD1, NR1H2, NPC1L1, CYP17A1, NPY5R, PREP, CA2, ACHE, PTPRF, CYP51A1, IDO1, HIF1A, C5AR1, MTNR1A, SLC6A4, FABP1, NR3C2, TBXAS1, PTPN6, SLC10A2, FABP5, CYP2C19, CHRM3, UGT2B7, CA4, PPARD

Column: pone.0314125.s001.xlsx-R_officinalis-β-Selinenol
Genes (99): RASGRP1, AR, MMP13, SLC6A4, CYP17A1, SLC18A3, SLC10A2, CA1, C5AR1, AKR1C3, ACHE, HSD17B2, PRKCQ, CA2, EZH2, EIF2AK1, SCN5A, PABPC1, KCNH2, JAK2, UGT2B7, ABHD6, NOS1, KDR, GRM5, TRPV1, BRD4, PRKCA, KCNA5, HSD11B1, ESR2, SREBF2, CYP11B2, ATP12A, SAE1, HMGCR, CHRM1, CCR1, BCHE, JAK3, PER2, CYP51A1, MTNR1A, NR1I3, ESR1, SHH, MTNR1B, EPHX2, AKR1B10, IL6ST, CLK4, PGGT1B, PSEN2, SQLE, PTPN1, PTGS1, CDC25A, OPRK1, TRPV3, PIK3CG, NPC1L1, PRKCB, PRKCD, CHRM4, OPRD1, CYP11B1, OXTR, PIK3CB, PIK3CA, CYP2C19, JAK1, CDC25B, LIPE, TYK2, SLC6A2, PRKCE, CA4, TRPM8, CDK8, HRH3, SHBG, P2RX7, CHRM5, NPY5R, SCN9A, KCNA3, CNR2, LRRK2, ICMT, LIPA, CHRM2, PTPN22, CHRM3, CYP19A1, PRKCG, PIK3CD, NR1H3, GCGR, PRKDC

Column: pone.0314125.s001.xlsx-R_officinalis-2-ethyl4_5-Dimethylphenol
Genes (95): AR, HTR2C, ALB, BRPF1, ESR1, LDHA, CES1, POLB, ASAH1, PTK6, CHRM1, HDAC10, IDO1, FGFR1, GPR84, CA2, HDAC3, HSD11B1, BCL2L1, KDR, HRH4, HDAC8, HDAC1, EPHX2, ESR2, DAO, NOS3, ADRB1, CNR1, LTB4R, CYP19A1, CD38, MAPK9, SLC6A4, PGR, SIRT2, ESRRG, QPCT, MC4R, NISCH, PTGS1, GABRA1, JAK3, MAP2, CTSK, CDK2, BRAF, DUSP3, BCL2, JAK1, HTR2B, HDAC6, TRPA1, AURKA, BRD1, JAK2, SLC6A3, MAPK8, MAPK10, ALOX12, ADRB3, TNNI3K, CYP26B1, CXCR2, ADRB2, CHRM2, CYP26A1, FLT3, PRKCA, GSK3B, CHEK1, KCNMA1, MAPT, HSD17B1, AKT1, TUBB1, NOS1, CA4, HDAC11, ALPL, CYP11B1, CCR2, DRD3, CRHR1, SLC6A2, CTSS, LDHB, RORC, PARP1, DRD5, GPR18, CTSL, GAPDH, GPR55, MCL1
